Paper: PMC8743672
Source: Rummagene, which extracts columns of genes from supplementary tables. Genes are given as human symbols even where the study used another organism, and not in the table's order.

Column: JCMM-26-436-s007.xlsx-Table_S4-IRDEG-Supplementary_Table_4_Immune-_Related_Differentially_Expressed_Genes_set_IRDEG; JCMM-26-436-s007.xlsx-Table_S4-IRDEG-Unnamed_7
Caption: selected for further analysis from the 1829 DEGs based on the Immport database (Table **S4**)  Table S4  Click here for additional data file
Genes (75): AGTR2 AZU1 BMP6 BPIFA1 BPIFB1 BPIFB2 BPIFB4 BPIFB6 CALCA CER1 CGA CGB2 CGB5 CHGA CMA1 CRABP1 CRHR2 CSH2 CTSG DMBT1 DUOX1 DUOX2 EDN3 ELANE EPPIN FAM3D FGF19 FSHR GAL GALP GCG GCGR GKN1 HTR3B IFNL2 IFNL3 IL12RB2 IL36RN IL38 INHA INS INSL6 KLRC3 LCN9 MCHR2 MIA MLN MTNR1B MUC5AC NPPB NPY NR0B1 NR1I2 NRG3 OBP2A PAK3 PCSK1 PCSK2 PGC PGLYRP3 PLA2G2A PRLHR PTGFR PTH2R REG1A SCGB3A1 SFTPD SLC10A2 SLPI SPINK5 SST SSTR5 TAC1 TAFA3 VGF

Column: JCMM-26-436-s003.xlsx-Table_S5-correlation-Supplementary_Table_5_The_correlations_between_IRM_index_and_immune_checkpoints
Caption: TIGIT, TIM3, CD274 (encoding PD‐L1) and CTLA4. The correlation coefficient is shown in Table **S5**  Table S5  Click here for additional data file
Genes (5): CD274 HAVCR2 LAG3 PDCD1 TIGIT

Column: JCMM-26-436-s003.xlsx-Table_S5-correlation-Unnamed_1
Caption: TIGIT, TIM3, CD274 (encoding PD‐L1) and CTLA4. The correlation coefficient is shown in Table **S5**  Table S5  Click here for additional data file
Genes (6): CD274 CTLA4 HAVCR2 LAG3 PDCD1 TIGIT

Column: JCMM-26-436-s002.xlsx-Table_S3-DEG-Unnamed_7
Caption: the TP53WT group, including 1230 downregulated genes and 599 upregulated genes (Figure S1A, Table **S3**)  Table S3  Click here for additional data file
Genes (762): A4GNT AADAC ACP7 ADAM2 ADAMTS20 ADCY2 ADGB ADGRA1 ADH1C ADH6 AFP AGTR2 AJAP1 AKAP14 ALDH3A1 ALDOB ALOX15 ALX1 ANKRD66 ANLN ANXA10 APOBEC3B APOBEC4 AQP12A AQP2 AQP5 AQP6 ARHGAP36 ARMH2 ASPG ASPM ATOH1 AUNIP AWAT1 AZU1 BARHL2 BARX1 BMP6 BPIFA1 BPIFB1 BPIFB2 BPIFB4 BPIFB6 BTNL8 C10orf71 C11orf16 C11orf86 C11orf97 C14orf180 C16orf89 C1QL1 C1QL4 C1orf141 C1orf87 C20orf141 C22orf15 C4orf54 C6 C6orf118 C6orf15 C9orf152 CABP7 CACNA2D2 CACNG2 CALCA CALML5 CAMK2N2 CAMKV CAPN6 CAPN9 CAPSL CAPZA3 CARD18 CASP14 CASR CATSPERD CBLIF CBR1 CCDC166 CCDC17 CCDC198 CCDC33 CCDC60 CCKAR CD300LG CDC20 CDCA5 CDCA8 CDH16 CDH18 CDH9 CDHR3 CDHR4 CDHR5 CDK5R2 CDKN2A CEACAM18 CEACAM8 CENPA CENPE CER1 CFAP100 CFAP107 CFAP276 CFAP46 CFAP52 CFAP65 CFAP73 CFAP77 CFAP95 CFHR4 CGA CGB2 CGB5 CHGA CHIA CIBAR2 CIDEC CIMIP1 CIMIP2B CIT CKM CLCA1 CLDN18 CLDN2 CLDN6 CLEC2L CLSPN CLVS2 CLXN CMA1 CNGA3 CNGA4 CNMD CNTNAP2 CNTNAP4 CNTNAP5 COCH COL25A1 COL2A1 COX6A2 CPB2 CRABP1 CRHR2 CRNN CRYM CSAG1 CSAG2 CSAG3 CSH2 CT45A10 CT55 CTAG2 CTCFL CTSG CTSV CTXN2 CTXND1 CYP2B6 CYP2C19 CYP2C9 CYP2F1 CYP3A5 CYP4B1 CYP4F3 DCAF12L1 DDN DDX25 DDX53 DEPDC1 DHRS2 DLEC1 DLGAP5 DLK1 DLX1 DLX2 DLX6 DMBT1 DMRT1 DMRTC2 DNAAF1 DNAAF6 DNAH12 DNAH9 DNAI1 DNAI2 DNMT3B DPP6 DPPA2 DPPA5 DPYSL5 DRC5 DUOX1 DUOX2 DUOXA1 DUOXA2 DUSP9 DYDC1 DYNLRB2 ECRG4 ECT2L EDA2R EDN3 EFHD1 ELANE ELOA2 EME1 ENAM EPPIN EPPIN-WFDC6 EPS8L3 EPYC ERBB4 ERICH3 ERN2 ESX1 EVX2 FAIM2 FAM133A FAM177B FAM216B FAM25A FAM3D FBXO47 FER1L6 FGF19 FMR1NB FOLR1 FOXD1 FOXD3 FOXE1 FOXG1 FOXI2 FOXN4 FRMPD2 FSD1 FSHR FSTL4 FSTL5 FTHL17 FZD10 G6PC2 GABRA1 GABRA3 GABRA4 GABRA5 GABRG2 GABRG3 GABRQ GAGE1 GAGE2B GAL GAL3ST2 GAL3ST3 GALNTL6 GALP GARIN6 GAS2L2 GBX1 GBX2 GC GCG GCGR GCLC GCM1 GFRA1 GFY GJA3 GJB6 GJD2 GKN1 GKN2 GLTPD2 GLYATL3 GMNC GNAT1 GPA33 GPC2 GPR158 GPR15LG GPR26 GREB1 GREB1L GRIK3 GRIK5 GRIN2A GRM7 GSG1L GTSF1 GUCA2B H1-1 H1-5 H2AC4 H2BC11 H2BC14 H2BC17 H2BC3 H2BC7 H2BC9 H2BW1 H3C7 H4C6 HAND1 HBE1 HBQ1 HCN1 HCN4 HEPACAM2 HHATL HJURP HMGA2 HMGB4 HMGCS2 HMX2 HOATZ HOXA1 HOXA11 HOXD11 HOXD13 HP HPDL HPGD HPSE2 HSD17B13 HSD17B2 HTR1B HTR1E HTR2C HTR3B HTR4 IFNL2 IFNL3 IFNL4 IGF2BP1 IGF2BP3 IGFL1 IHH IL12RB2 IL36RN IL38 INA INHA INS INSC INSL6 INSM1 IRX6 ISM2 ITLN1 IZUMO2 KCNH5 KCNH7 KCNJ4 KCNK17 KCNQ2 KCNU1 KCTD4 KCTD8 KIAA2012 KIF18B KIF1A KIF2C KIF4A KIFC1 KLK14 KLRC3 KRT33A KRT37 KRT40 KRT75 KRT81 KRTAP1-1 KRTAP2-3 KRTAP3-1 L1CAM LAIR2 LCN9 LGALS14 LGALS4 LGALS7 LGALS9B LGALS9C LHX1 LHX2 LHX5 LHX8 LIN28A LIN28B LINGO2 LMNTD1 LOC100533997 LRRC18 LRRC31 LRRC71 LRRTM3 LY6K LYPD2 LYZL2 MAGEA1 MAGEA10 MAGEA11 MAGEA12 MAGEA2 MAGEA2B MAGEA3 MAGEA6 MAGEA8 MAGEA9 MAGEA9B MAGEB1 MAGEB17 MAGEB2 MAGEB6 MAGEC1 MAGEC2 MAJIN MAS1L MAST1 MCHR2 MCM10 MEGF11 MEIOB MEIOC MEIOSIN MELTF MGAT4D MIA MKRN3 MLN MMP13 MMP20 MMP27 MORN5 MS4A13 MS4A8 MSLN MSMB MT1A MTNR1B MUC17 MUC22 MUC5AC MUC5B MUC6 MUCL3 MYBL2 MYBPC1 MYL1 MYL7 MYO18B MYO1A MYO3B MYOC MYOD1 MYT1 MYT1L NAA11 NDC80 NEFH NEURL1 NEUROD4 NEUROG2 NGB NKAIN1 NKAIN3 NKAIN4 NKX2-4 NLGN4X NLRP11 NPAS3 NPBWR1 NPFFR2 NPPB NPY NPY2R NR0B1 NR1I2 NRCAM NRG3 NRSN1 NT5DC4 NWD1 NWD2 NYX OBP2A OCA2 ODC1 OLFM3 OLIG3 ONECUT3 OR10H1 OR13D1 OR51B2 OR51B5 OR52N2 ORM2 OTOG OTOS OTX2 PACRG PADI3 PAGE1 PAGE2 PAGE2B PAGE4 PAGE5 PAK3 PANX3 PAQR9 PASD1 PATE2 PATE4 PAX7 PCDH20 PCSK1 PCSK2 PDCL2 PEBP4 PFN3 PGC PGLYRP3 PHGR1 PHOX2A PHOX2B PI16 PIGR PIK3C2G PITX2 PIWIL1 PIWIL3 PLA2G10 PLA2G1B PLA2G2A PLAC1 PNCK PNLIPRP3 PNMA5 POU3F2 POU4F1 POU4F2 PPP1R3A PPP1R42 PPP4R3C PRAME PRDM9 PRG4 PRLHR PRMT8 PRR20G PRSS1 PRSS12 PRSS2 PSG1 PSG3 PSG4 PTCHD4 PTF1A PTGFR PTH2R RAB3B RAD54L RASD1 RAX RBFOX1 RDM1 REG1A REG1B REG4 RERGL RGS20 RHCG RIMS2 RIPPLY2 RNF222 RPL39L RSPH6A RUMY2 RUMY3 SAGE1 SAXO2 SCARA5 SCG3 SCGB1A1 SCGB1D2 SCGB3A1 SCGB3A2 SCGN SCRT2 SCUBE2 SEC14L3 SELENOV SEPTIN14 SERPINA4 SERPINA7 SERPINB11 SERPINB2 SFTPB SFTPD SH2D5 SHCBP1L SHISA2 SHISA9 SHOX2 SIM1 SIX3 SLC10A2 SLC13A2 SLC14A2 SLC16A11 SLC16A12 SLC1A6 SLC22A12 SLC26A4 SLC26A9 SLC30A2 SLC46A2 SLC6A15 SLC6A19 SLC6A4 SLC7A3 SLC9A4 SLITRK1 SLPI SMC1B SMIM24 SMIM45 SNTN SOHLH1 SOHLH2 SOX14 SP8 SP9 SPANXB1 SPANXC SPANXD SPATA18 SPATA4 SPATS1 SPEM1 SPINK1 SPINK4 SPINK5 SPINK6 SPMIP11 SPMIP6 SPX SRARP SST SSTR5 SSX1 STEAP1B STOML3 STRA8 STXBP5L SULT1B1 SUN3 SVOP SYBU SYCP1 SYCP2 SYT1 SYT14 TAC1 TAC4 TAF7L TAFA3 TAS2R13 TBR1 TCEAL5 TECTB TEKT1 TEKT3 TEKT4 TENM1 TESMIN TEX101 TEX13B TEX15 TEX26 TFF1 TFF2 TFF3 TGIF2LX TGM5 TICRR TKTL1 TLE7 TLX3 TM4SF4 TM4SF5 TMED6 TMEFF1 TMEM132C TMEM132D TMEM151B TMEM179 TMEM190 TMEM196 TMEM212 TMEM229A TMEM238L TMIGD1 TNNC2 TPTE TPX2 TREH TRIM43 TRIM48 TROAP TSPAN11 TSPAN19 TSPAN8 TTC29 TTK TTLL10 TUBA4B TUBB4A UBE2C UGT1A10 UGT2A3 UGT2B15 UPK2 USH1C USH1G VCX3A VCX3B VGF VGLL1 VILL VSIG1 VSIG2 VTCN1 VWA3A VWA3B WDR38 WDR87 WFDC5 WFDC6 WIF1 WNT16 XAGE5 XRCC2 YBX2 ZBTB8B ZDHHC22 ZIC1 ZIC4 ZIC5 ZNF114 ZNF280A ZNF492 ZNF556 ZNF560 ZNF679 ZNF695 ZNF716 ZNF723 ZNF729 ZNF730 ZNF99 ZPBP2 ZYG11A
